Source: Rummagene, which extracts columns of genes from supplementary tables. Genes are given as human symbols even where the study used another organism, and not in the table's order.

Genes (6): ATG5, AMBRA1, GAPDH, SMARCB1, ULK1, ATG7
Column: CPR-54-e13136-s001.docx-1-Name
Caption: Autophagy inhibitor chloroquine (CQ) was purchased from MedChemExpress. All sequences are detailed in Table **S1**  Appendix S1  Click here for additional data file

Paper: PMC8666275
